Source: Rummagene, which extracts columns of genes from supplementary tables. Genes are given as human symbols even where the study used another organism, and not in the table's order.

Genes (5): SERPINA6, SERPINA7, SERPINA3, SERPINA5, SERPINA1
Column: luaf237.nxml-Table_2-SERPIN_family_genes

Paper: PMC12511663
